Paper: PMC6072763
Gene lists read by software from the paper's tables and supplementary files (Rummagene). Names were converted to human gene symbols, whatever the organism studied; row order is not kept.

Column: 41598_2018_29897_MOESM2_ESM.xlsx-Sheet1-Unnamed_1
Caption: and 512 were downregulated (Fig. 3B). The specific genetic information is shown in Table **S4**  Dataset 4
Genes (845): HYKK MORC4 TMEM45B SLC2A4RG AR CA8 PALM3 SAMD10 PPM1K TRIB2 SLC38A4 S100B SLC45A1 KCNJ12 FITM1 DGKG SLC22A5 HLF PGAP6 SYNJ2 WNT5A NUAK2 TRAPPC1 IPCEF1 SLAIN1 SEMA3C NRXN3 ADAM22 ASPM TDRD9 CR2 GLDC TFF2 KLHDC7A DNAL1 CTH RTL9 ONECUT2 AFF1 RBMS1 SLC30A10 EIF5B ERICH5 TUBB4A ACER2 PEG3 FXYD2 G0S2 HJURP MEF2C ACSS2 IL1R1 NHERF2 PPCDC HIP1R FABP3 BCAR3 IL34 SPC25 PUS7L EVA1B USP46 S1PR3 TCEAL1 NIP7 MDM4 SACK1A CKMT2 IRS2 KCNG1 GXYLT2 TMEM86B B4GALT1 LIPG BST2 NYAP1 DZIP1L SULT1C2 CREM PSCA ZDHHC20 ETNPPL KIF13B MAPK14 ABCA1 FAM111B BCL9 RPRD2 NCF4 FXYD1 LTF ZNF581 ZC3H13 HCST NKRF CDA RGS14 HHEX ERBB3 SLC25A34 DPY19L3 SOCS2 NUDT7 PTPRU IGSF3 PROSER2 MEIOB LRRC20 SVBP FGF11 IRAK4 PRSS8 CUX2 B3GALT4 SDS SDC1 CARS1 MMRN1 OAT SLC25A22 GNL2 IFIT3 WWC1 CCDC71L FGF20 THNSL2 NAA38 GLYATL3 LGALS4 ANKMY1 ANGPTL4 PICALM FAM117A PPP1R3D AVPI1 RHBDL1 RUNX1 KDF1 KCNG2 FDFT1 CASTOR1 TRIM32 CMKLR1 JMJD1C ENO4 LECT2 SOCS3 BEX2 RARA CNOT6L BIK SHROOM1 CHD4 NR1I2 CDON MCTP2 PSAT1 VCAN PTPRR RBP5 TOP1 MGAM MAPK4 TMEM35B ZFPM1 IL11 F3 MSI2 PKDCC ZHX3 TBX3 DLX2 WFIKKN1 LPCAT2 PHACTR2 LRP4 SLC25A42 EGFR LURAP1L GATD1 SLC5A9 TMEM170B CSRNP1 TJP3 PLXNB1 TNFRSF12A PDGFRB LRRC8D ACMSD BHLHE23 IRF5 PXMP4 DPM3 KIF21B SEMA5A GADD45B TTYH1 RTL5 SYTL2 KCNC4 RILPL2 HS2ST1 SYT5 SLC1A2 ELL2 PPP4R4 TMEM178A OXLD1 CLDN3 FNDC4 DNHD1 MRLN TMEM177 KIAA1549 TBCEL BORCS5 PKIA SGK2 FANCF HPDL SEC14L2 PRKAR1B MT-ND6 AASDH MXD3 SAT1 DOK5 SGK1 PIGY MKS1 AQP11 PCSK1N NME3 NME6 TSKU SLC13A5 PTGES LTC4S SHROOM4 MTHFD1L MUC13 TIFA HGF GYG1 IL1RN SEPHS2 SLC26A8 RAB27A RNF183 VIPR2 SPATA20 PCSK5 SUV39H1 ABCG1 TMEM140 POU2F2 MED11 HS3ST1 GAS2 TEN1 TXNDC17 NPR3 NR0B2 FLT1 ST3GAL1 IL4R PIM3 ALAS1 ACTA1 ASAP3 IFT22 RPS6KA2 MYO5C ANGPTL8 PTGER3 TMEM53 BRI3 TTBK1 CDK3 NOD1 EAF2 MTHFD2 PDLIM2 MLKL AK1 TST KLF16 TNFAIP2 BMP8B SCNN1A TDO2 IHH EDNRA GAL3ST1 NAGS RDH5 ISG15 MGP NTN1 FBXW9 SLC38A1 GALNT13 FBXO47 CCDC89 OLR1 ACKR3 ADRB2 ARHGEF3 SLC25A37 MAN1C1 SLC25A1 SYT3 RAP2B TNFSF9 SLC25A47 ST6GALNAC2 SLC51B COPRS LMNTD2 SLC26A9 PRIMPOL RTP3 NAIP SLC20A1 GYS2 EMP3 SCRN2 SOWAHB DBP CCDC62 RFK RASSF5 FST KRT84 STEAP1 STK39 PDE6C ACBD5 PADI4 ALKBH7 STX10 ADRA2A USP31 HIVEP2 POLD2 GPM6A MT-ND3 CBX8 XKR8 ID2 IL33 PSMG3 BDH2 HAO2 CLIP3 CFAP73 LIMS2 NR1I3 SLC38A8 BPI NT5C3A TGFB3 FXYD7 ORC6 ONECUT1 GNS CD7 ADAMTS1 KIAA1549L NCAPG2 NUDT17 SIPA1L1 MMP11 ATOSA SPRY3 GABRG1 THBS3 SLCO4A1 ZNHIT1 TSNARE1 BRD1 WNT4 UBXN11 APLNR AHR EML6 CKAP4 CDH11 KBTBD11 ARID5A SQLE UGP2 C1QTNF12 SMIM13 SLC2A10 SERPINI2 BCL2 PDE9A SEBOX RRM2 ARL4D LEPR TRIM16 PTMS POLE2 SOCS7 CSAD ASPA EFNB1 STEAP4 ERN1 LGALS2 NTAN1 MUC1 SALL1 ALLC ZNF185 GALR3 METTL26 ZBTB20 MICU3 SMIM11 MFAP2 HEYL MOGAT1 AK8 ARID5B SLC38A2 FABP1 PNMA1 HECW2 MSRB1 DENND4C HSPA6 ELOVL2 FAM43A TMCO4 IGSF9 MPO PRKD2 ANKRD22 IGFBP1 CSF2RB GNAI1 SALL4 GINS3 RAB30 CDHR4 ITIH4 RCBTB2 IRF6 RAP1GAP NGEF SAV1 GAB1 MFSD2A FZD7 PHC3 FZD3 GPX7 KCTD14 SREBF1 SAMD4A ENKD1 NXPE3 OSMR KDM1B UNC5B OGDH SAMHD1 HOOK2 ST8SIA4 NECAB2 PPP1R1A HTRA3 NMB ZMIZ1 NHSL3 RUBCNL NLGN2 MAP3K13 PTPMT1 FMOD TRIM67 MPZL2 RIPOR2 FGF2 MIDEAS OSGIN1 MOCOS NXT1 TENT5A CTF1 NDFIP2 PRSS53 SLC7A2 RNASE13 NUDT16L1 CHRNE RFTN1 BMX ETS2 TCEAL8 BICDL1 INPP1 PLCXD1 CFHR5 PRR15L AQP1 EPPK1 KBTBD7 MMP14 CFAP251 REL ABL2 FNDC3B TFPI PLEK2 MINDY4 CEND1 PPP1R36 DUSP6 NOS2 DIAPH2 THAP8 EXPH5 HIPK3 PTGER4 PRICKLE2 NLRP3 FOXQ1 VMAC STARD5 CHI3L1 TEF GPAM LAG3 PLA2G2F PPAT IDO2 CSGALNACT1 THY1 ARL10 RETREG1 AQP8 CIART RNF125 TCEA2 IRF7 SLC2A1 ELK4 TXNRD1 INHBE COL1A1 CALB2 CRIP1 EPHA1 ABHD8 BMAL1 AGR2 TJP1 BCL3 NR1D1 FAM131B ANKRD9 GSC2 UCMA NRBP2 MROH5 SFN LAMTOR4 GTF2IRD1 RGS16 COL13A1 ATP5MK APOLD1 PSENEN CCNJ KCNN2 NRCAM FBN3 TMPRSS2 SLC7A1 EXD1 ROGDI TBC1D30 CD177 HRCT1 SNTA1 BBOX1 SERPINA10 CTPS1 FASN PRSS33 P4HA1 DHX58 TTC12 HCAR2 FGFR2 KASH5 NOTUM TEAD3 MAP2K6 UPB1 PLSCR4 ARHGAP10 ASCL1 FGF12 KCNN3 TFPI2 SIK1 ARVCF HSD17B1 FHIT ARMC12 FBN1 GPNMB GRAMD1B BHLHE40 FAM135A NDNF PIK3C2A CHRM1 PLIN5 PALMD PLIN1 ANTKMT SLC25A53 MKX SPHK2 THRSP HEBP1 RNF43 CIMIP4 CATSPERQ MIF APOA2 ABCC4 ABHD2 PPL CDYL2 ACBD4 BMP4 EPSTI1 SIPA1L2 ADAMTS14 TNFSF14 SLC22A13 PLEKHF1 PHLDA1 ABTB3 HSPB2 WBP1 SYT12 ADAMTS4 MAP3K8 PNKP TLR4 NCOR2 AREG RAB17 SLC7A5 MAFB PAX8 SSH2 CIDEB GFRA1 GRAMD2B TTLL6 FOSL2 EREG PYURF TMEM42 ASIP NEU2 MYCL GLYCTK CCRL2 SLA TEX22 JAM3 RAD54L2 LARGE2 SYTL1 GFOD2 SH3RF1 TNFRSF25 QPRT SLC26A2 BAZ1A DDX21 E2F3 DIPK1C RAB40B DCTPP1 IFI6 PLA2R1 AZU1 IZUMO4 AFMID NEIL1 NEK3 SLCO4C1 STMND1 SLC16A10 HSPA2 POLR3G CDK5 TGM3 SETD7 FMO4 AHI1 LYPD8 HTR4 LRP6 BEX3 BAIAP2L2 ZFHX3 HVCN1 ELF5 REN MN1 ATP7A URB1 ZNF641 GRHPR GADD45G NOCT EGR1 FBXL6 KANK4 RCC1 TENT5C ME1 TMEM187 MYBPH PPP1R3C ADIRF IRAK2 SYK ANXA9 TMEM80 RIOK1 C2CD4B HILPDA REEP3 RELL1 SEC16B STRN3 KPNA7 LIFR G6PC1 HAPLN4 MST1R TAF1A MATN2 ETV6 APBB1 TMEM201 CXCL17 SKA3 AMT CBY1 NEDD9 PCSK4 RCAN1 SLC25A45 SOX9 CA3 SRGAP1 CCND2 SLC27A5 CHD7 INO80D TP53I13 TNC CCDC167 TRIM50 KRT23 TMEM144 PAFAH1B3 VSNL1 XAF1 JAML LGI4 NES OCLN FAM107A PPP1R3B HIVEP3 POU2AF3 CEP85 TPX2 ISM1 STC1 ADIG GINS4 FGD6 DCP1A TXNL4B BCL6 NAA15 DPYSL3 CELF4 MRAP WNT2B SPRY2 TRIB1 RAD1 CCL21 PJA1 MAP3K5 PI16 TEAD4 MAPRE2 KCNS3 LSM10 SOS1 INHBA AJUBA MAGIX TMCC1 TGM5 DNAH17 TUBAL3 NUDT2 MAN2A1 CXCR2 GAN REEP4 SIM1 PDXP MID1IP1 TIPARP RPRM TMEM8B GPRIN3 KCNK12 MYO7A AKAP12 ATP23 FBXL15 HJV CLEC16A SUSD2

Column: 41598_2018_29897_MOESM1_ESM.xlsx-Sheet1-Unnamed_1
Caption: that were expressed at least two-fold differently between the two types of EOC (Table **S3**)  Dataset 3
Genes (99): ACTN3 ACKR1 EGFL6 MYOCD ADM2 PLPP4 SELP FCER2 HSPA6 RARRES1 MT3 DZIP1L NELL2 HIVEP3 RNF186 IDO1 DNAJA4 IL37 AKR1D1 TCF15 AOC2 FOSB WDR97 NCF4 SLC2A3 OSMR TTYH2 EPHB2 TNFRSF18 HSD11B2 ADGRB1 SPDEF SERPINE1 MCTP1 FGF18 SLC16A10 TNFAIP6 LOXL4 CA4 SPSB4 PIR AGT ADAM11 ADAMTS4 SYNDIG1 KCNIP3 TMEM45B CCL26 KRT2 IL22RA1 SLC2A4 CLEC4G HSPH1 MUCL1 P4HA1 MC4R HAP1 TMEM190 TPBGL MAGEE2 NR4A3 NOX5 COL6A5 NCR3LG1 FCMR HIPK4 DPEP2 HDC ZBTB20 IL33R CD1E SLC1A2 ADIPOQ CYSLTR2 P2RX1 FGF21 CD101 BHLHA15 CNGA3 SPNS3 ASGR1 CHAC1 GSDMC TNFRSF11B IMPG2 C7 DUSP4 PROM1 PLAT MAP3K7CL KRTAP15-1 FGG MKRN2OS FCGBP ADSS1 ADAMDEC1 SLC22A3 TLR9 SLC35D3
